Paper: PMC11543520
Gene lists read by software from the paper's tables and supplementary files (Rummagene). Names were converted to human gene symbols, whatever the organism studied; row order is not kept.

Column: Supplementary_Tables.pdf-1-Gene
Genes (10): GAPDH, CD209, MRC1, CD80, CD86, IL6, IL10, CD68, CCL18, CD163
